Paper: PMC12682389
Source: Rummagene, which extracts columns of genes from supplementary tables. Genes are given as human symbols even where the study used another organism, and not in the table's order.

Column: djaf140.nxml-Table_2-Unnamed_4
Genes (9): LACTB2 MTNAP1 NEK10 OCA2 P2RY12 PPP1R16A PRKCI SDCCAG8 SLFN5
